Paper: PMC8222320
Source: Rummagene, which extracts columns of genes from supplementary tables. Genes are given as human symbols even where the study used another organism, and not in the table's order.

Column: 41598_2021_92229_MOESM1_ESM.docx-1-SNP_set_for_GRS_consturction_2
Caption: a marked increase in caloric expense by 31.21 and 22.75 cal, respectively (Supplementary Table **S1**)  Supplementary Information
Genes (30): ACAP2, ADCY5, AGBL4, AGT, ALK, APOA2, ARAP1, ASB4, CPNE4, CRP, EIF2AK4, ELAVL4, FHIT, GLRA3, HIVEP1, INKA2, KCNH5, KCNQ1, MACROD1, MRAS, OSBPL10, PLEKHG5, PPARG, RPS10-NUDT3, SEC16B, SSBP3, STK33, TAFA2, TRAF3, USP37
